Paper: PMC7244323
Source: Rummagene, which extracts columns of genes from supplementary tables. Genes are given as human symbols even where the study used another organism, and not in the table's order.

Column: elife-55325-supp2.tsv--gene; elife-55325-supp1.csv--gene; elife-55325-supp3.xlsx-This_paper_KO_vs_WT-Gene; elife-55325-supp3.xlsx-This_paper_TP53-KO-Gene; elife-55325-supp3.xlsx-This_paper_WT-Gene; and 7 more
Caption: cell populations were determined from guide read counts generated by next-generation Illumina DNA sequencing (**Supplementary file 2**)  Guide Abundances.A tab separated values table (TSV). Numerical values give the number of reads that mapped to barcode sequences given in Supplementary file 1 after sequencing DNA. Column headers give information about the samples, the first two characters indicate TP53 wild-type (WT) or knock out (KO), and the last part of the header specifies the number of days after which the sample was harvested
Genes (961): POLR2K C1orf115 RAD54L2 WRAP53 SETMAR WDR48 PPP4R3B CNOT7 DCLRE1C IP6K3 CSNK1E HUS1 PIAS2 HIPK1 NSMCE3 MEN1 OR6C4 SCAF11 MDC1 EP400 RAD17 APOBEC2 BMI1 DUT PAGR1 POLI TRRAP FANCC MAD2L2 DTX3 RAD54B NFATC2IP SFPQ BRD8 CAND1 RAP1A CUL2 PER1 SAMHD1 CSNK1D KAT2B USP48 RECQL5 OR2T35 XRCC3 COPS2 RAG1 OR4K14 OR8G5 NTHL1 POLR2E HDAC9 RNF111 RNF113A PPP4C CHD4 NEIL3 RAG2 TRAIP OR5L1 RNF4 UBE2NL ACTR8 RAD51AP1 DSCC1 CDC25A CDC5L FBXW7 OR52L1 SCAF8 TERF1 MAPKAPK2 ZBTB2 UBE2C PPP4R4 CDKL5 ALKBH3 PML MSH2 ANKRD28 SPTBN1 EEPD1 SCAF4 DNTT OR52K1 SSBP3 RNF17 OR4F15 OR52N5 INO80 RFC5 OR5AK2 USP47 OR4F21 TAF9 TOP3A CHEK1 EME1 RASSF7 ELOC ALDH2 OR6C74 RBM7 SIRT2 SLX4IP H2AZ1 BRAT1 MCRS1 NEDD8 SMC6 FANCL OR4N5 VCP GAR1 PRMT1 ALKBH1 KAT2A FZR1 XPC SSBP1 MACROH2A2 CCNE1 RPA1 TCOF1 SETD2 SMARCC2 ABL1 FANCB MPG FOXN3 NCAPH MBTD1 KMT2A UBA3 EP300 DTX4 PPM1D RAD9B LIG1 BRAP SLBP SERBP1 EID3 FANCF OR10A7 OR13C4 RRM2B EXO5 MCM3AP FAAP100 PRPF19 HDAC10 SENP6 OR5B3 USP15 HPRT1 LCOR ATRX ATF2 CUL9 ACTR5 SHLD1 ALKBH2 DTX1 CUL7 FOXO3 DKC1 HELB RPA2 ARID1A ASH2L HDAC4 YBX1 NEK6 SUPT16H COPS5 CDC25B OR10Z1 PRMT8 USP44 CBX4 CTCF TPP1 PNKP RAD18 CBX5 ETAA1 OR1A2 RADX USP28 USP11 OTUB1 UBE2I HMGB2 GLG1 NCAPG2 DCUN1D5 FANCM RAD51C COPS8 OR7G3 SPO11 EZH2 REV3L MVP UBE2D4 SLFN11 TIPIN ERCC3 SAE1 APLF CRY2 BTG2 TADA3 ASF1A AKAP8 PARP3 NOP10 SMARCE1 TAF1 POLN RFC4 CDK9 GPS1 UBE2U MAPK8 TYMS SALL4 OR5T1 UBE2D1 NBN XRCC4 GTF2H4 SSBP2 UBE2T PNN EYA3 SHLD3 RBX1 SMG6 USP26 ATAD5 OR8U1 THOC2 THRAP3 ERCC5 RTF2 TERF2IP WRN USP7 PER3 TEP1 PARP1 CTC1 GPI RFWD3 BCAS2 SGF29 FANCD2 OR10R2 RNF146 KDM1A OR4K1 OR6K6 USP22 RPS27L DAXX CHRAC1 BAP1 RBBP7 ECT2 MACROH2A1 RMI2 SPRTN CEP63 ERCC6 MUS81 RAD23B ZRANB3 FBH1 DPY30 ATXN3 NSD2 NHP2 BRCC3 INO80C APC POLK OR2T29 NONO PARP15 TRIP13 PIAS1 CDK4 XPA OR6B2 APOBEC3F STAG2 COPS6 OR2B11 TOP2A OR4C11 OR52B2 OR4L1 OR10T2 UBE2B OR6B1 USP3 POLR2B APEX1 HDAC2 PABIR1 OR13J1 MMS22L TTI1 MCM5 WEE1 CHAF1B CSNK2A1 CXXC1 APAF1 USP51 PTPN2 ABRAXAS2 RNF126 KMT5C SIRT6 TRIM28 CCNA2 SIN3A FANCA CUL1 CEP57 SUMO4 PPM1G FANCI H2AX UBA2 CREBBP RECQL HNRNPUL1 OR10H5 LIG4 ARK2C POLE2 POLR2G OR6N2 POLR2H UBB CHD1L APOBEC1 TTI2 SHPRH ZMYM3 ERCC4 HDAC1 PARPBP RUVBL2 SUMO1 OR5L2 OR52H1 ATM CBX3 GTF2H1 BUB1B TELO2 ING4 PMP22 DMC1 USP34 OR52R1 SUPT6H GTF2H2 NCAPD2 PINK1 KDM4D LATS1 TAOK3 NSMCE1 MSH5 BCLAF1 HFM1 PCNA SENP8 OR4K17 CCND2 PHF3 HMGA2 HNRNPUL2 NLK POLL CUL4A USP5 FBXO22 CCNB2 KAT5 CCNA1 XRCC6 HELQ CDKN1B OR4P4 POLE3 SMARCA5 TADA2B HUWE1 RNF7 NEIL1 OR4D5 TNKS CDK1 ATMIN PLRG1 RAD51D RFC2 ERCC1 FAN1 MDM4 OR8G1 UVRAG OR1N1 GADD45G XAB2 CHTF18 MCM10 SETX CCNB3 TREX1 TNP1 RNF2 SLX1A RHO RRM1 TDP1 KDM5A FAF1 GABBR1 MSH4 ATR PRMT6 POLR2D OR1E1 NOTCH3 GEN1 MPLKIP GTF2H5 OR7D4 PPP4R2 CCNC BABAM1 PAK1 CHFR CCND1 DDB2 OR10Q1 NEK1 BRD2 POLR2C NIPBL MCM7 PINX1 USP37 SUMO3 UBE2D3 TDP2 SMARCA4 SMUG1 PALB2 DROSHA PPP6R2 KEAP1 SMC2 HMGB1 SET CIB1 OR2L2 UHRF1 OR4B1 OR4D6 SUV39H2 UBE2M NCAPH2 FEN1 RAD9A OR8B3 MAU2 RFC1 APOBEC3D NABP2 SUPT4H1 MRE11 CDKN2A PMS2 ATRIP MORF4L1 OR56A3 RAD52 RUVBL1 L3MBTL1 OR51M1 TRAPPC13 OR4C45 BCCIP IGHMBP2 COPS3 EYA2 OR5M9 OR13C2 UBE2V2 OR10S1 TEN1 PSIP1 LMNA CASP3 UBE2F BRD4 UBE2K UBE2D2 CDKN2D TOPORS CHEK2 NSMCE4A ZDHHC16 PBRM1 MAPK14 CCNO KLHL15 OR1L6 NABP1 OR56A1 NCAPD3 OR6K3 OPRM1 SENP2 CDK2 ARID1B RAD51B HMGN1 OR10G2 RNF138 SMC5 SENP7 ACD BRCA1 TAF1L ASF1B SKP1 TP53BP1 OR11H1 TERF2 BLM PPP6R3 OR4C46 XRCC5 SPIDR PGBD5 MSH6 HDAC3 POLR2J TIMELESS OR11H6 PLK1 ZNF827 MTOR HPF1 MDM2 DCUN1D4 BRDT CLSPN PRKN BPTF DCUN1D1 SSRP1 COPS7A INO80D ZBTB32 USP20 RIF1 COL21A1 POLR2I OR10V1 POLB H3-3A BAZ1A OR6C68 UBE2S DTX2 ZMPSTE24 HUS1B TONSL RHNO1 FOXM1 UIMC1 OR51F1 RPA3 POLE4 OR6C6 SFR1 UVSSA OR8U3 ASCC1 OR1I1 ID3 TERT PDS5B ATP23 HIPK2 COPS7B HLTF OR9I1 AMN1 ANKRD44 OR2F2 KMT5A OR5AN1 UNG PPP5C POLG AUNIP BRD7 SF3B1 WDR70 SWI5 RNF169 OR6V1 EME2 CUL3 RTEL1 SUV39H1 DTX3L OR1D5 OR52B4 KDM4A PTEN SIRT1 UCHL5 YTHDF2 OR10AD1 TP63 PDS5A ERCC8 HNRNPK DDB1 SP140 KDM2A COPS4 OR51I1 OR4A47 INO80E OR5AP2 UBE2V1 PPP4R1 TOP2B MTREX RNF20 SMC3 POLD4 TINF2 DBF4 RECQL4 OR51I2 TAF6L RNF10 CUL5 MLH3 USP45 APEX2 OR9G1 DICER1 CDIN1 RAD54L PPP6R1 SOD1 ZNF451 CYREN NEIL2 COL1A1 BRCA2 OR6K2 REV1 CCNB1 RNASEH2A RNF8 TENT4A TOP3B ENDOV APOBEC3A POLE POLD1 PARP2 BEND3 ERCC6L CSNK2A2 CRY1 SIRT5 APTX OR1E2 TP73 PRDM9 PARK7 ZMYND8 UHRF2 FAAP20 OR52M1 POLA1 MCM9 OR2L13 OR1L4 OR5F1 RPA4 TRIM65 EXO1 OR52I1 TFPT SCAI MPZ APOBEC3H CCNH SHLD2 CDK7 OR7A5 TDG OR13A1 SMARCA2 TP53 NAE1 RMI1 SP100 OR1F1 APOBEC3G HES1 APOBEC3B OR2V2 PSME3 PIAS4 DCUN1D2 MCM6 CUL4B USP1 ARID2 RBBP8 THOC1 CBX1 OR4A5 PARP9 SLX4 CETN2 OR8D2 LATS2 OR5A2 SLF1 NEK8 DNMT1 ANKRD52 SMC1A NFRKB BOD1L1 METTL3 FANCG PIF1 MCM8 ELOB OR56B1 UPF1 MBD4 PRKDC ADH5 RTF1 MSH3 ACTL6A LIG3 TOPBP1 POLR2L PIN1 WAPL TRIM34 STN1 UBE2A RPAIN EYA4 CDC7 SIRT7 MLH1 CCND3 ZSWIM7 RAD50 TICRR OR10H3 POLR2A ABRAXAS1 ERCC6L2 APOBEC3C PHIP RAD21 POLM FIGNL1 HERC2 MUTYH NEK11 XRCC1 CNOT4 UBA1 UCHL3 PRKCG SLF2 NUDT1 MYBBP1A SMARCD1 SUMO2 APBB1 OTUD7B OR51G2 NEK9 INO80B BRIP1 GTF2H3 TOP1 NUDT16L1 ENY2 FAAP24 NOTCH2 NSMCE2 GADD45A CDKN1A PMS1 OTUB2 PPP6C MASTL CSNK2B CLK2 H3-3B SMG1 MTA1 DCUN1D3 NFE2L2 PIAS3 PARG UBE2N PHF11 NOTCH1 POLD3 DLGAP5 POT1 POLH RING1 USP14 EMSY RRM2 PRDM10 FANCE MCPH1 HMGA1 DNA2 OR2T10 MNAT1 OGG1 RAD51 OR5M10 PCID2 OR5AR1 ANP32E TAOK2 OR8J3 ASH1L DYNLL1 OR6X1 WRNIP1 ELOA SIRT4 OR4D1 DCLRE1B CDK12 PER2 SUPT5H SMC1B DDX11 ORC2 TET2 CDCA5 MMS19 DDX1 WDR76 MTA2 PAXIP1 UBR5 SETDB1 TCEA1 CEP164 CDC34 CHD3 NPM1 DNAJC2 MCM4 KMT5B BARD1 SIRT3 NHEJ1 RNF168 CHAF1A RNF113B PAXX USP10 OR8K3 USP13 KAT8 EIF4A1 OR51B4 KIAA1586 MTA3 TREX2 NOTCH4 TRIM29 SMARCAD1 BAZ1B SMC4 PXMP2 NELFB STAG1 XRCC2 UBE2R2 SMARCB1 NCAPG PRIMPOL ATXN7 POLG2 UBC OR8B8 RFC3 SMARCAL1 MORF4L2 POLR2F AICDA CDK8 EXD2 DCAF11 BRD1 MARK3 HINFP PSMD14 ESCO2 CGAS MCM2 POLQ OR52B6 DCLRE1A PARP4 TRIP12 MCM3 OR52A5 RAD23A MGMT POLD2 OR4F6 ERCC2 EYA1 USP4 HELLS RNF40 UBE2W PARP14 BABAM2 RAD1
